Paper: PMC10875271
Gene lists read by software from the paper's tables and supplementary files (Rummagene). Names were converted to human gene symbols, whatever the organism studied; row order is not kept.

Column: mmc1.docx-1-Name
Genes (11): PPP3R2 PGK2 GAPDH TXNRD1 DDX4 HK1 ACRV1 ACTB GPX4 AK1 CRISP2
